Gene lists read by software from the paper's tables and supplementary files (Rummagene). Names were converted to human gene symbols, whatever the organism studied; row order is not kept.

Genes (10): ACLY, CCT6A, DTL, EZH2, ITGA6, KIF4A, LAMC1, PRC1, SLC38A4, TFRC
Column: Data_Sheet_1.docx-0-Node_name
Caption: degree and closeness of the DEmRNAs were calculated by the cytohubba plugin of cytoscape (**Supplementary Table 1**)  Click here for additional data file

Genes (10): CANX, DTL, EZH2, FOS, ITGA6, KIF4A, LAMC1, PRC1, TFRC, YWHAZ
Column: Data_Sheet_1.docx-0-Node_name_1
Caption: degree and closeness of the DEmRNAs were calculated by the cytohubba plugin of cytoscape (**Supplementary Table 1**)  Click here for additional data file

Genes (19): ACSL1, ATP1B3, CCT6A, COL4A1, DTL, EZH2, FOS, GLYAT, GPC3, GPD1, HSD11B1, ITGA6, KIF4A, PEG10, PRC1, ROBO1, SLC38A4, TFRC, YWHAZ
Column: Data_Sheet_1.docx-3-node1
Caption: degree and closeness of the DEmRNAs were calculated by the cytohubba plugin of cytoscape (**Supplementary Table 1**)  Click here for additional data file

Genes (21): ACLY, CANX, COL4A1, CPD, CSE1L, CXCL12, DTL, DUSP1, ENAH, EZH2, FOS, HMGB2, HPGD, KIF4A, LAMC1, NPM1, SLC1A1, SLC38A4, TAT, TFRC, YWHAZ
Column: Data_Sheet_1.docx-3-node2
Caption: degree and closeness of the DEmRNAs were calculated by the cytohubba plugin of cytoscape (**Supplementary Table 1**)  Click here for additional data file

Genes (11): CCT6A, COL4A1, CSE1L, DTL, DUSP1, EZH2, FOS, HMGB2, KIF4A, LAMC1, PRC1
Column: Data_Sheet_1.docx-4-DEmRNA
Caption: degree and closeness of the DEmRNAs were calculated by the cytohubba plugin of cytoscape (**Supplementary Table 1**)  Click here for additional data file

Paper: PMC7500212
